Paper: PMC2613157
Gene lists read by software from the paper's tables and supplementary files (Rummagene). Names were converted to human gene symbols, whatever the organism studied; row order is not kept.

Column: 1471-2164-9-507.nxml--Unnamed_6
Caption: To verify the data obtained from microarrays, **5**  Primers used for Sybr green qPCRGeneGAPDHMVDLSSTGFB1IGFIIMT1WNT6tPAVEGFCDHODHHepG2 cellsACADMACAT2ACACAAPOA5APOC1APOEAPOL1CYP27A1HMGCRHMGCSSREBF2FABPFASNLDLRPPARGTYMS
Genes (16): SQLE, AVEN, HMGCS1, TYMS, ALDH1L1, HDLBP, FBXO4, APOL1, INSR, CYP27A1, TCEA3, UBD, ACAT2, LDLR, APOC3, GSTA2

Column: 1471-2164-9-507.nxml--F9_cells
Genes (22): MVD, LSS, APOL1, VEGFC, SREBF2, ACACA, GAPDH, HMGCS1, LDLR, TGFB1, DHODH, APOA5, CYP27A1, ACAT2, APOE, PPARG, WNT6, HMGCR, ACADM, FASN, TYMS, APOC1

Column: 1471-2164-9-507-S1.xls-HEPG2_data-Unnamed_7
Caption: Of the **1**  Additional file 1Full list of statistically significant (p < 0.05) genes differentially expressed (2-fold or greater) in F9 and HepG2 cells on TSA treatment  Click here for file
Genes (1620): NEU4, DLX4, RASL10B, OPA3, FNTB, POLR3F, STK25, RCN1, CDO1, PARD3B, TLE4, HSPA9, NUP205, MCCC1, EXOSC9, RAB32, EEF1A2, HAMP, MRPL39, RYK, PLPP5, SERPINA7, SLC16A6, DNAJC15, CP, NME4, RCC2, TNFSF9, MPC1, SURF4, DLAT, PCK2, TOR3A, FANCA, NT5DC1, RARRES2, TBX2, LTAP1, TFDP1, MYRF, THAP4, GATD3, FADS1, ANP32B, SYTL1, BRCA1, MOV10, USP13, TCOF1, SLC44A4, CNPY2, HMGB2, DCPS, CPSF2, ILF3, TSPAN6, DHRS4, DTYMK, COQ6, DENND1A, SLC20A2, NUP210, SREBF2, HDLBP, OSGEP, LIFR, POLE2, OIP5, MT1E, CIRBP, PHLDB2, PISD, OSMR, DCBLD2, MBL2, ATF4, ISCU, STRADB, GLOD4, PIAS4, ITGB5, H2AJ, MRPL35, ABCE1, RBM3, PGM3, SEC24A, METTL1, B3GNT6, CNOT9, VSNL1, BDH1, GDPD5, ARPC1B, SERPINF1, TRIP13, CENPV, DPH5, TMED5, SNN, PAM, ALDH4A1, USP21, PPIF, PDZK1, TAP2, SLC13A5, DMKN, MCEE, PRKAB1, DERA, NPRL3, LANCL2, MAGI1, AIG1, TIMP1, SUCLG2, NUP50, DCTD, SMARCA4, SF3A3, TRAF3, DPP3, GAS2, SLC38A3, KHK, LIMS1, MKNK2, DNAJC9, ATP8B2, COL9A3, TAF4, ZNF74, ANPEP, DHX33, NFE2L2, RAB11FIP4, CHST6, INPP5D, SLC25A13, NTN4, PTBP1, CSE1L, ERBB2, MED30, RBCK1, HECTD1, PCSK9, CLTB, CHST3, KLHL36, FOXN3, SERPIND1, LYN, DHFR, AHSA1, IMPA2, EGR1, ELP3, PON2, CRYAA, SLC2A4RG, PPA2, CYP24A1, POLG, DHX9, IER5, POLR1H, METTL3, KIAA1143, ANKRD9, NFIA, SH3GLB2, CDH1, MOGS, DENND2B, PATZ1, NREP, DUSP9, LIG3, RAI14, RABGGTB, TXNIP, FOXA2, E2F1, FBXW2, GOLGA1, TNIP1, ZMYM4, MT2A, FANCG, MYO5C, CCDC85B, DNAJC7, MTCH2, PINK1, SPN, ALDH8A1, CXCL8, CD47, IPO7, ARL6IP4, SS18, IL6ST, FZD4, SLC25A15, TAGLN, TMEM97, CASP6, RPIA, MRPS34, OCIAD1, USF3, PEX14, HMCES, H4C14, MRTO4, COL27A1, TP53, HMGB1, PBK, TRAF4, PRDM4, SGMS1, ATP6V1D, PASK, GPX6, MEMO1, MTSS1, ETV4, POLD3, EPHB4, RBAK, MRPL3, AUH, HSPG2, EHMT1, SLC35D1, RHBDD2, COL4A5, GRHPR, CBS, LAD1, MRPS9, ENSA, HSD17B2, CDCA7, CTBP1, ABCC6, IGFBP7, CDCA3, PHYH, POLE3, RAB40B, PRDX6, DDX18, NCOA2, MACROH2A2, ZMYM3, HS3ST3B1, ACAT2, TMBIM1, PA2G4, MTX1, LRG1, SUMO3, STEAP3, LSM6, PLSCR1, SYNE3, RWDD3, MRPS24, MSI2, HSPH1, MCM4, HMGCS1, DELE1, TGFB1, TMEM165, POLR3E, DHX35, FGB, LAMC1, TMLHE, MAF1, HNRNPL, AKT1, FGFR4, SIVA1, SMARCA1, ITIH3, ADH5, SUPT16H, EIF3J, EPS8L2, DESI2, CPB2, PRNP, NPM3, PCSK6, ANP32A, UBE2M, TUBA1A, ZWINT, RNASE4, MRPL15, LIN52, CAPNS2, RBBP4, SAT1, NDUFA13, HNRNPA2B1, DORIP1, ATP8B1, SF3B1, WTAP, MPZL2, RNPEPL1, SLC35E1, COTL1, AVEN, ECPAS, CCNA2, PRELID1, DDX39A, ZFX, SULT1A1, ECH1, HNRNPA1, ATP6V0E2, AKAP12, FEN1, SOX18, LITAF, CDC42EP1, SEL1L, INSR, ALMS1, IFI35, DNA2, IBTK, ARPC5, MND1, NPAS2, PIGZ, SDC1, FIS1, CDK5RAP2, RBM39, MRPL11, PTPRF, LONP1, MMAB, HLF, MRPL27, HPS3, CCT6A, CHN2, ADCY9, HMGB3, FXYD2, JAK3, ARHGAP35, RPS6KA4, GART, GSDME, SDC2, RAB3D, TM9SF1, PAK1IP1, IPO5, EBPL, DHRS1, MVK, CLMN, NFIC, IARS1, MED8, SNTB1, ITGA1, SLC67A1, CASP1, PXMP2, ABCB10, CILK1, ZCCHC2, HMGA2, CTDSP1, SCPEP1, PYCR2, SEMA6B, PLK4, PBX2, ENPP2, GSE1, SEMA3B, PDLIM2, ACADM, DUSP22, DHCR7, AGPAT3, ZNRF1, STS, UBIAD1, PAH, RCC1L, HP, YLPM1, DUSP1, TLE1, TTF2, MRPL23, FAM217B, LRP5, PLCB1, PXDC1, DMD, SPR, PTPA, MRPS15, NEDD4L, SGK1, TPBG, EHMT2, SARDH, PGM1, APH1A, ITGA6, CAPN15, HELLS, MTCL1, SYNC, MIS18A, PYCR1, STARD4, CYB5R1, LSM8, REV1, CDK2AP1, TUBE1, SF3B3, TPD52, RNASET2, PFN2, IGF2, RPRD1B, PRPF6, TNPO2, RABEPK, ORM1, TAC3, PHF10, IDE, AKAP8, AP2S1, POLR2I, HACL2, EXOSC10, AIFM2, CDK3, FLII, CTDSPL, CA5A, TP53INP1, DIMT1, CD151, LRPPRC, SORD, SRM, PAICS, SCCPDH, DNAJC4, MMP15, PSMB10, FLOT2, BCAT1, USP3, PDK1, IFI6, IL32, PTP4A1, NR1H4, PKP2, TIMM21, CLPP, H2AZ1, BID, COMMD7, LIN7A, SERF1A, BRPF3, PHC2, TUBB, DARS1, EXO1, CCN1, PI4K2B, KIAA1586, TMBIM4, TDP1, AIF1L, LGTN, BAX, HDGF, GNB1, TUBGCP3, PLOD3, ACSM3, SOCS2, NUP54, UBE2J1, SNRPD1, CYGB, ACAA1, MBIP, SERBP1, B4GALT4, MTMR4, SLC7A5, SFXN1, PRPF31, STAT1, PLA2G15, LMAN1, SCMH1, RBBP8, RAD51, CDK16, FGG, PLXNB2, PDCD5, NOL6, ANAPC1, NETO2, SERPINF2, ZNF219, ELAC2, PSPC1, MRPS2, CRYZ, PYM1, EIF4G2, ZFP30, INPPL1, TIMP2, PDCD2, NSD2, HK2, FGFRL1, CARS1, LGR5, PCF11, EFHC1, RGN, RAD18, TRNAU1AP, NUP62, COA3, FUBP1, CUL4A, ATF1, TLNRD1, CHST9, MRPL9, AK3, IPO4, CIP2A, CSK, SART3, CLASP1, CENPM, CLIP2, VAV2, ISG15, UBE2E1, PRMT1, MCM5, APOA5, CKS1B, RBM10, TARDBP, REEP6, MCM9, C4BPB, FBXO6, FBXO5, SLC2A2, EIF2AK2, ZNF367, FBF1, ASPSCR1, ENO3, CCNT2, PPARG, AKAP1, TRIB3, SRSF3, ZC3H7A, CMPK1, PDE3B, RBM26, ARHGEF28, CCT5, NSMAF, AMT, MST1, FRAS1, MRPL17, BAZ1B, OGA, CYP27A1, IFITM2, POLE4, MRPL12, FTCD, SDF4, H2BC5, SRP72, SLC29A1, CADPS2, TNFRSF14, MRPS18B, GBE1, RNF144A, IGSF1, RASSF1, CYC1, LGALSL, CUL7, LYRM4, BRD1, SAA2, HNMT, MALT1, PLAC8, SLC17A9, CLIP1, GDE1, OAT, SRSF7, TRMT6, CNDP2, DDAH1, KYNU, LRP3, GNAS, PCYT2, EPC1, CDK5R1, UFC1, BRCC3, DPF2, DUSP6, FADS2, NAV2, RFC3, C2, ATP9A, PALMD, SPA17, HHEX, MYORG, CDCA4, UTP20, DNAJC2, NUP88, ANKLE2, AKR1C2, ACOT2, CDC25A, EXOSC6, TRPC4AP, MYD88, PIDD1, PHKA2, SUGT1, SLC12A7, UBE2L3, CGREF1, FXN, ATAD2, UROD, NR0B2, ZMYM6, PCBD2, HIRA, SHROOM1, NMT1, ADI1, MLLT11, C1S, PANK1, SGK2, SLC11A2, CAT, RPH3AL, HLA-E, PPP2R5E, HNRNPU, SERPINI1, TPM4, PKP3, SLC43A1, NDUFC1, SEC16B, IL18, CLEC16A, GPX2, PTOV1, XPO4, ALDOC, METAP2, SERPINB9, H2AX, MCM2, RAB6A, REPIN1, MTFP1, WDR36, CDK12, CHST15, TCEA3, CEP43, RBX1, HOOK3, XRCC1, NPB, SKP2, FHIP2A, MGRN1, DIO1, WDR18, MTA1, U2AF1, TUBA4B, PAK2, TRMT11, ZBTB14, SPC25, SAC3D1, LSM2, CTPS1, COIL, TNNI2, ECI2, TRIM8, ANXA2, RPL23, SMYD2, SLC71A1, SGPP1, MGAT4A, TFPI, DLX1, TRIM22, DNAJC1, USP24, ZFPL1, LGMN, E2F3, AKAP13, SERP1, KIF3A, GRTP1, SNX24, LRMDA, PSMG1, VPS52, HMG20B, PACSIN3, SLC25A4, ZFP90, HADH, MAL2, PPP4R1, PAXIP1, NEK6, CENPQ, GTF3C3, FBXO22, DNPH1, ITPR1, VPS36, MSMO1, RFC5, PGLS, CSRNP1, ENDOG, SORL1, PRPS1, SAMM50, FERMT1, HSPE1, IFITM1, SNX9, ASB1, GALE, PHLDA1, TRIO, SLC35D2, TRIOBP, HPD, RFXANK, MAP3K13, MPHOSPH10, CNOT6L, ENTPD6, BAMBI, HIGD1A, DERL2, QKI, PSMC3, STC2, PLD1, AGXT, SRPRA, MBNL1, ARSB, SERPINC1, RBM7, PYGL, NUDT21, ZYX, PIPOX, RAET1E, E2F5, SRSF11, BRIX1, GAMT, MRPS16, SMC2, EIF3E, C1QBP, DKC1, PSMC3IP, EBP, MRPS7, ABCA1, CCNB1, APOL1, DICER1, SNX4, ECSIT, SULT1A2, LGALS1, GYG2, RBL1, FAM156A, IFNGR2, DUSP16, CRLS1, RRM1, UGT1A10, MAP4K3, FGL1, NARF, MYO1C, CSDE1, GADD45B, ADD3, PPP2R1A, NASP, SRRM1, VDAC1, KDSR, CPEB2, PCNX4, IVD, WSB2, TSPAN13, SLC1A4, KCMF1, PHF2, RHOBTB1, ATPAF1, SP100, AAMDC, GNE, IL6R, ADH4, EIF4G1, MRPL32, SHANK2, ETFB, IVNS1ABP, TNS3, LRRC41, MAP2K4, WDFY1, HSPD1, RAI1, FUCA2, GEMIN4, FNBP4, JDP2, ABCA5, SOS2, DEPP1, SNAPC5, PTMA, SMAD9, CCNE1, IQGAP2, ERAP1, CCDC88C, TGFBI, DENND11, TCERG1, MAN2A2, DNPEP, MALSU1, NUDT7, SERTAD1, GM2A, MESD, MRPS22, CHST13, GNG5, IPO11, MSRA, ANAPC10, GLUD1, LSM3, BARD1, ZDHHC2, CTDNEP1, IFITM3, PKP4, SRSF10, NPEPPS, SRSF5, HNRNPD, XPO5, TLCD3A, ABCF2, NEU1, DVL3, EPDR1, RAN, TRA2A, ZBED3, TNFAIP3, HINT1, PHKG1, ORC1, TF, UPF3A, BCL2L1, RPS6KA3, ICAM3, LMO7, MRPL49, EIF4ENIF1, POM121, CALD1, AP4S1, HOMER1, NNT, STAT3, GRINA, SH3YL1, ZFHX3, PVR, NUP153, RNF138, DSC2, RIOK2, GRN, NOP56, SEC23A, ZFYVE21, COMMD5, GSTO1, HSPA14, DMTN, DBNDD2, NSDHL, LSM14B, IGDCC3, MTHFD1, MGST2, ENPP3, TAF9B, BOK, PDXK, ALDH1L1, RAB2A, HDDC2, LTBP3, AP5Z1, PMM2, MAGED1, TM7SF3, CAPRIN1, SFPQ, WDR4, ORM2, UTRN, NALF2, MGST1, POLDIP2, ZFR2, TNPO1, PLAGL2, GNPAT, XRCC5, MAGED2, GFPT1, PATJ, AP1M2, SPHK1, FDFT1, RIPK2, SQSTM1, HNRNPM, SLC6A14, MAP3K12, CACNA2D4, FARS2, FAM149B1, MKLN1, OGFR, APOBEC3B, CHD1L, ING5, MED28, TNFSF10, MT1X, STYX, MTHFS, ZMYND11, RAB27A, ATIC, NID1, NHSL3, HSF1, DAPK1, SLC39A7, SERPINH1, PLK1, MIMS2, PNRC1, OXR1, DECR1, CUL1, RBM15, SNUPN, SNX14, MPP1, PITX1, FAS, ANXA4, PPP2R3C, RPRD2, SLC39A4, BNIP3L, ISOC1, FAH, APOC3, SESN1, MRAS, CPN2, TASOR, DHX40, CCDC59, RAD1, PSAT1, NAMPT, SEMA4G, BAG2, PAIP1, PPIH, ADSL, CYFIP1, TBL1XR1, MPHOSPH6, DDC, PIP5K1B, SENP6, ATP2A2, GK, PTGES2, TLK1, TEAD4, MACROD1, SLC38A5, CLDN1, THBS1, RELN, CRYL1, MCM6, TSPAN4, CX3CL1, LSM5, ENTR1, MCM3, CTNNBIP1, ERF, FPGS, PHF11, SULT1A3, CDT1, VAMP1, GNAQ, UBE2R2, EHHADH, SELENOH, TRIM47, TUFT1, HDAC4, HNRNPH3, USF2, BCL3, NDUFA6, SNRPF, ACTR3, KLF9, C6orf89, LZTFL1, DLG3, CEACAM1, FAM120A, ABCD4, SOCS4, ALDH1B1, PRR12, GTF3C2, RNASEH1, TFDP2, RBBP9, DDX51, SPAG9, PTPRK, ZHX2, PEG3, CYP1A1, BANF1, TARS1, MAP3K20, DSG2, WDR83OS, PIGK, F11, SSR3, FN1, AJUBA, GTF2I, ORC6, RAB22A, NFKBIA, SERPINA3, TUBA4A, NR1H3, ABLIM1, MAGOH, ZBTB2, ORMDL2, PGGT1B, IL13RA1, HMGXB4, KPNB1, SPAG5, HACD1, NUCKS1, LEPR, ZNF43, RNF115, OPLAH, RBMX, SOX12, BBLN, LIMD1, PTDSS2, APOC1, VEGFB, SMARCE1, MRPS35, SYNCRIP, INHBE, GOSR1, RBM17, CD9, NFU1, RXRA, NAP1L1, ST3GAL6, MTAP, GTF3C6, EPHX1, ST7, SLC22A3, MYLK, CCND1, CYP3A7, NOP53, TMPO, DUSP5, ATP11A, NELFCD, PSMB8, DCAF5, USP2, SLC34A3, CHPT1, SLC6A8, ANKEF1, NFKBIZ, NINJ1, SNRNP40, CES2, TYMS, FLVCR1, IRF2BP2, SRSF6, ALDH18A1, MASP2, PLXNB1, POLA2, SHISA5, GLCCI1, MYOM1, LYPLA2, COP1, PCYT1B, SULF2, CANX, DUT, FAM3B, SHANK3, PEMT, APOBEC3C, UBP1, MPG, UCHL5, ZSCAN31, DAZAP1, SPG7, UCKL1, ARHGDIA, CLU, FKBP4, GPER1, VAV3, MTO1, GMDS, DLX6, RCC1, PTPRG, ERBB3, FARP1, KLF3, WDR5, ITSN1, DCDC2, CEBPG, FBXO7, MANEA, MCRS1, ST3GAL3, GALNT10, FBXO4, SMAD1, BTG1, FDPS, GPC6, TIMM44, ALG13, CHAF1A, SNRPB, ABCC3, RNF8, SMS, GGT1, SLC19A1, MAP3K2, SNX7, PRKAR1B, DDX1, SLC26A2, SLC2A9, PELI1, KIF21A, MAPKAPK5, TOMM22, COL18A1, ABCC2, ZFP36L1, LAMB1, CENPN, MAGED4, UBTF, NDUFS6, ADK, VAMP8, SENP1, PPL, CYP51A1, MRPL19, ECI1, EIF4E2, SERPINA10, ZNF443, ANKRD23, PCLAF, PRKAG1, ALYREF, GCHFR, C4A, UHRF1, ERAP2, GAB1, RAD23B, FBLIM1, EPCAM, COCH, EIF5A, GLS, DHCR24, AKR1D1, LRR1, MGAT4B, MRPL46, RHPN2, STARD10, PLTP, BIRC2, PARVA, PPIG, GFER, UBA2, SRSF2, STK39, MCCC2, LILRA5, AGMAT, FOXM1, HMGCR, ITPKA, IL1RN, MAT1A, FH, OSTC, OAZ1, OSR1, THYN1, C6orf136, MCM7, HGD, L3MBTL2, TSGA10, TIMM8B, NAE1, TCEAL1, RAPGEF5, AURKA, TM4SF1, WARS2, RAD54L, PCBD1, SLC18B1, SQLE, SLC20A1, SORBS1, MAD2L1, ARMC8, ANXA11, SORBS2, TADA1, XPOT, PPP1R14B, SHPRH, SNX5, WDR6, SLC25A40, NDC80, ZNF33A, RDH10, RANBP1, BCAR1, PDE8A, CITED2, APOF, SEC61A1, DDX5, TLE5, ANXA3, HNRNPC, CERS2, TSEN15, CTTN, IGFBP4, ACVR1, ANXA6, TMED1, LMNB1, CD83, LIG1, SCAF11, UACA, CTPS2, WBP11, EIF4B, SEC24D, GSTA2, GJB1, UBE2K, PCNT, DLG1, CREB1, CSF2RA, PCM1, UNG, KAT8, POLR1F, DDX56, LPP, USP7, LEAP2, EI24, SMYD5, PDLIM1, RASGRF2, SRSF8, PMF1, CAPN1, RPL22, B4GALT2, GTSE1, PDCL3, RBMS1, ARID3A, MPDZ, RHBG, DNAJB12, H1-10, SBNO1, SLC27A2, STAP2, RAB28, POLH, SCNN1A, RNH1, EFNA1, HSPA8, PABPN1, TRUB1, GMPS, VRK1, CSRP2, PHGDH, SUV39H1, SULT2A1, MED24, OPN3, ELAVL1, ASGR1, ERLIN1, TAPBP, HNRNPR, FUCA1, CLASP2, MKKS, SFXN4, GLT8D1, DLG5, MPDU1, PEX13, PDE6D, TOR1AIP1, PIP4K2B, QPRT, ANTXR1, ACTN1, CHEK1, ASGR2, FAIM, GREB1, LRP8, PTPN18, MYL5, CFLAR, YAP1, MRPL4, ACOX1, A1CF, H2AC18, SYPL1, NR2F6, PNPLA3, CALM1, HSPBAP1, TST, ABCG5, PPP1R8, HNRNPUL1, MICA, CAMKK2, CCDC50, DROSHA, CDIN1, NAGPA, DUSP3, AGO2, TCF3, CD276, FOXQ1, GOLGA3, ARSL, CEBPA, PTGFRN, AMN, RASSF4, MRPL22, POLQ, DCK, RPS21, HNRNPDL, TRIM14, RNF144B, SGK3, GCSH, AP5M1, SLC38A6, THOC5, SET, GLUL, ATP9B, LDLR, GCDH, CDK4, EEF1A1, RPL10L, TIMP3, TPD52L2, CDKN2C, SPAG7, TPM1, HSD17B7, TTF1, JADE3, SLC23A1, PROS1, CAMK1, IRAK1, COMT, KIF20B, KNG1, UBD, C12orf57, RBPMS, CDK2, ACACA, CKAP4, F7, CDC6, IRX3, GPR35, YBX3, FMO5, NAAA, MDM4, MTMR1, NIP7, U2SURP, TRMT5, CSNK1D, PHPT1, TRUB2, CHDH, MAN2A1, DNMT3A, SHMT2, ATXN1, FOXA1, SLC22A23, U2AF2, PCGF6, SLC38A1, SLC7A1, TXNDC5, ZNF275, ZFP36L2, WDR1, SSRP1, FABP1, PFKL, GGTLC1, TIA1, CAMK2D, COX11, HPN, FKBP9, FGFR3, ITGAV, ARHGAP8, ELOVL6, ZBED1, MRPS27, CRTAP, DDX54, PLLP, CAVIN2, NFYC, PSEN2, MRPL34, RNF128, ESPN, SEMA6A, CARM1, FASN, BRIP1, UBXN4, F2, CYP4F3, CDCA5, TOM1L1, PROC, CENPK, EXOSC8, PHACTR2
